Source: Rummagene, which extracts columns of genes from supplementary tables. Genes are given as human symbols even where the study used another organism, and not in the table's order.

Genes (6): RPS18, RPS15, RPS17, RPS13, RPS16, RPS19
Column: molecules-26-04569.nxml--Case_studies
Caption: To appreciate the increase in information that this procedure affords, results are displayed in **Table 7**  Nitrite and nitrate concentrations in plasma and red blood cells of scuba diversScuba divers at a training facility(Y-40, Italy)(n = 8; range of 3 samples)S13S14S15S16S17S18S19

Paper: PMC8348835
